Paper: PMC11497327
Source: Rummagene, which extracts columns of genes from supplementary tables. Genes are given as human symbols even where the study used another organism, and not in the table's order.

Column: IJMS-49-652.nxml-Table_2-Node_1
Genes (9): CEACAM6 CHI3L1 CPA3 CTSG CXCR1 CXCR2 DEFA4 LTF TCN1

Column: IJMS-49-652.nxml-Table_2-Node_2
Genes (9): CCR3 CEACAM8 CPA3 CXCR2 DEFA3 GATA2 LCN2 MS4A2 TCN1
